Paper: PMC3281071
Gene lists read by software from the paper's tables and supplementary files (Rummagene). Names were converted to human gene symbols, whatever the organism studied; row order is not kept.

Column: pone.0031229.s007.docx-0-Up-regulated_in_both_datasets_39
Caption: 38 genes were consistently up-regulated and 395 genes were consistently down-regulated in both datasets (**Table S7**)  RNA Seq Data from 6 h thrombin-treated HMVEC vs Microarray Data from 6 h thrombin-treated HUVEC * * The data from this study is compared to the study by Uzonyi et al. (23) in which gene expression profile was assayed by Affymetrix Human Genome U133A Array.(DOCX)  Click here for additional data file
Genes (515): AASS, ABCE1, ABCG1, ACAP2, ACVR2A, ADAM10, AGGF1, AGPS, AHR, AKAP11, AKAP9, ALCAM, ALG13, ALMS1, AMIGO2, ANKRD12, ANKRD28, ANXA1, AP1AR, AP5M1, APAF1, APPBP2, ARGLU1, ARHGAP28, ARHGAP5, ARHGEF6, ARID4B, ARL4A, ASF1A, ASPH, ASPM, ATM, ATP6V1C1, ATP8A1, ATRX, ATXN3, AZI2, BAZ1A, BAZ2B, BBOF1, BBS10, BCAT1, BCHE, BLTP1, BMP2, BNIP2, BPTF, BRCA2, BRCC3, BRWD1, BTAF1, C1GALT1, C2CD5, CAPN7, CAPRIN2, CAVIN2, CCDC88A, CCDC91, CCNE2, CCNJ, CCNT2, CCPG1, CD302, CD46, CDC27, CDC42BPA, CDKN3, CENPC, CENPQ, CEP170, CEP350, CEP57, CFAP44, CFH, CFHR1, CHD9, CKAP2, CLCN3, CLIC2, CLOCK, CNIH3, COPS2, CPD, CPED1, CRBN, CREB1, CSAD, CTAGE1, CTNNAL1, CUL4B, CUL5, CX3CL1, CXADR, CXCL8, CYP1B1, DBT, DCLRE1C, DCUN1D4, DEK, DENND10, DENND4A, DENND4C, DEPDC1, DIAPH2, DIS3, DLG1, DLGAP5, DMD, DMXL2, DNAJB14, DNAJB4, DST, DUSP5, DYNC2H1, DYNC2LI1, E2F8, ECHDC1, ECT2, EEA1, EGR1, EHBP1, EIF5B, ELK4, ELOVL6, EMC2, EMCN, ENPP4, EPRS1, EPS8, ERCC6, ERI2, ESF1, ETV7, EVI5, FAM111A, FAM13A, FAM13B, FAS, FAT4, FBXO3, FBXO5, FBXW7, FGD6, FGF2, FILIP1L, FLRT2, FNDC3A, FRMD4B, FRY, FXR1, GABPA, GABRR2, GAS2, GATA3, GBP1, GIMAP4, GIN1, GIPC2, GLMN, GP1BA, GPATCH2, GUCY1A1, GUCY1B1, GUF1, HBEGF, HBS1L, HCFC2, HERC4, HERC5, HIBCH, HIF1A, HLTF, HMGCS1, HMGN3, HMGN5, HMMR, HSP90AA1, HSPH1, ICAM1, IDE, IFI16, IFI44, IFT81, IFT88, IGF2BP3, IL1RAPL1, IL6, INPP5F, INTS13, INTS8, IRAK3, ISG20, ITPR2, ITSN2, JAG1, KAT2B, KCNN2, KCTD12, KCTD3, KIAA0232, KIAA0586, KIF14, KIF2A, KIF3A, KIF5B, KIN, KLHL24, KLHL4, KRAS, KRIT1, KRR1, L3MBTL1, LARP4, LARP7, LEPR, LGR4, LIMCH1, LIN7C, LITAF, LMO7, LPP, LRRC40, MAK16, MALT1, MAN1A2, MANEA, MAP2, MAP3K2, MAP4K3, MBD5, MBNL2, MDFIC, MEF2C, MGA, MIA3, MID1, MINDY2, MITF, MMP16, MMRN1, MOSPD2, MPHOSPH8, MTF2, MTUS1, MYO18A, MYO1E, MYO9A, MYRIP, N4BP2L2, NBN, NCAM2, NCAPG, NDRG1, NEK1, NEK3, NFAT5, NFIB, NFKB2, NFYB, NKTR, NNAT, NOC3L, NOL8, NPAT, NPIPB3, NR1D2, NR4A3, NRIP1, NUAK2, NUCB2, NUDT4, NUDT4B, OGA, OPA1, OSBPL9, PAN2, PARPBP, PAXBP1, PBK, PBX1, PCF11, PCM1, PCMTD2, PCNX4, PDCD4, PDE4D, PDGFB, PDK4, PDS5A, PDS5B, PELI2, PEX1, PGAP1, PHACTR2, PHC3, PHF14, PHF3, PHIP, PIBF1, PIGA, PIGK, PKN2, PLAUR, PLCB1, PLCB4, PLSCR4, PNISR, POLI, POLR1F, POLR3G, POSTN, PPAT, PPIG, PPM1H, PPP1CB, PPP1R12A, PRELID3B, PREPL, PRKACB, PRPF40A, PSIP1, PTBP2, PTPN11, PYROXD1, QSER1, RAB11FIP1, RAB3GAP2, RABGGTB, RAD21, RASSF2, RASSF9, RB1CC1, RBM25, RBM39, RC3H2, RDX, RECQL, REL, RELB, REST, REV3L, RFC1, RFC4, RFX7, RIF1, RMI1, RNF125, RNF19A, RNMT, RO60, ROCK2, RORA, RPGRIP1L, RPS6KA5, RRP15, RSF1, RUNX1T1, SACS, SAMD9, SATB1, SAXO6, SCAF11, SCAPER, SCML1, SCRN3, SCYL2, SEC62, SECISBP2L, SELENOP, SEMA3C, SEMA6A, SENP7, SERINC4, SF3B1, SH3YL1, SHTN1, SIKE1, SKIC3, SLC25A36, SLC26A2, SLC30A1, SLC30A9, SLC35A3, SLC5A3, SLC7A11, SLF2, SLK, SMAD5, SMARCA1, SMC3, SMC4, SMC5, SMCHD1, SMG1, SNAI2, SNAPC1, SNX2, SOD2, SOS1, SOS2, SPAST, SPON1, SPRY4, SRBD1, SREK1, SREK1IP1, SSB, SSX2IP, ST3GAL5, STAG1, STAG2, STX17, SUZ12, SYNJ1, SYNJ2BP, SYNM, SYT1, TAF1D, TAF2, TAX1BP1, TDRD3, TFPI, TFPI2, TGFBR3, THOC1, THOC2, THUMPD1, TIA1, TLK1, TLR1, TMF1, TMT1A, TNFAIP3, TNFSF10, TNIP1, TNKS2, TNPO1, TOP2A, TOPORS, TOX, TPD52, TPR, TRDMT1, TRIB2, TRIL, TRIM23, TRIM33, TRIM45, TRIM52, TRIM66, TRIP11, TRMT13, TSPAN12, TTC3, TTK, TUBD1, TUG1, TUT7, U2SURP, UAP1, UBR5, UCHL5, UFL1, UNC5B, USP24, USP8, UTRN, VAV3, VCAM1, VCAN, VCPKMT, VPS13A, VPS13B, WASHC4, WBP4, WDHD1, WRN, WSB1, YES1, YTHDC2, ZBTB20, ZBTB6, ZC2HC1A, ZDHHC17, ZFAND1, ZFX, ZFYVE16, ZKSCAN8, ZMYM2, ZMYM4, ZMYM5, ZNF107, ZNF112, ZNF12, ZNF136, ZNF143, ZNF197, ZNF224, ZNF24, ZNF267, ZNF286A, ZNF292, ZNF331, ZNF432, ZNF451, ZNF468, ZNF510, ZNF518A, ZNF638, ZNF701, ZNF75D, ZNF816, ZNF83, ZNF91, ZSCAN31

Column: pone.0031229.s003.docx-0-Table_S3_Top_50_up-_and_down-regulated_novel_isoforms_in_thrombin_treated_HMVEC_cells
Caption: down- regulated novel isoforms in thrombin treated HMVEC cells are presented in the supplement (**Table S3**)  Top 50 up- and down-regulated novel isoforms in thrombin treated HMVEC cells. Significantly differentially expressed novel isoforms were determined by CuffDiff, after Benjamini-Hochberg correction. The fold change is the ratio of thrombin FPKM to control FPKM. The novel isoforms were ranked on their fold change and the 50 with the highest or lowest fold changes are listed here.(DOCX)  Click here for additional data file
Genes (66): ABCC3, AGO2, ALG9, ANO7, BRCC3, CCDC24, CENPE, CIRBP, COL4A6, CSNK1A1, DMXL1, DNAH5, E2F6, ERV3-1, FANCD2, FBN2, FBRSL1, FKRP, GABBR1, GAK, GNB1, HAUS3, ICAM4, IFT140, ITFG2, JPT1, KAT6B, LRRC66, MARCHF7, MCAM, PHF21A, PLXNA3, PSG4, PTBP2, PTPRB, PTTG1IP, PXDN, RAB43, RBMX, RMI1, RNF217, RPS3, RTN4, SEC16A, SEL1L3, SELE, SET, SFPQ, SLC25A14, SLC38A7, SPTBN2, TNFRSF9, WDR26, YEATS2, ZDBF2, ZFP69B, ZMYM2, ZNF202, ZNF341, ZNF518A, ZNF587, ZNF630, ZNF692, ZNF846, ZSCAN25, ZSCAN31

Column: pone.0031229.s002.docx-0-Table_S2_Top_50_up-_and_down-regulated_known_isoforms_in_thrombin_treated_HMVEC_cells
Caption: down- regulated known isoforms in thrombin treated HMVEC cells are presented in the supplement (**Table S2**)  Top 50 up- and down-regulated known isoforms in thrombin treated HMVEC cells. Significantly differentially expressed isoforms were determined by CuffDiff, after Benjamini-Hochberg correction. The fold change is the ratio of thrombin FPKM to control FPKM. The isoforms were ranked on their fold change and the 50 with the highest or lowest fold changes are listed here.(DOCX)  Click here for additional data file
Genes (85): ACP5, ADGRG1, AK3, ATXN3, BEX2, BLCAP, C3orf18, CAMKK2, CASP8AP2, CCDC66, CD164, CENPS-CORT, CLCN2, CLEC2D, CMTM1, DGCR2, DMAC2, DMD, EDA2R, ENSA, ETV1, FGF1, FGFR1, FOXP2, FSTL5, GAS7, GPR85, HFE, IGSF1, IL34, IRF5, KIAA0319, KLHL23, LIPT1, LRRC27, MAP2, MBNL3, MME, MRPL33, NAT1, NEK6, NRG3, ODF2L, OGG1, OSBPL3, PAX8, PCDHA1, PCDHA11, PCDHA3, PCDHGB6, PCSK6, PDE11A, PITX2, PLCB4, PML, PODXL, PTCH1, PTPN7, RIMS1, RNF145, RNF182, RORA, RUNDC3B, RUNX1T1, SATB1, SCN4B, SCP2, SEMA4A, SLC8A3, SNX10, SSX2IP, STX16, SUPT5H, SYBU, SYNJ1, SYTL2, TCF7, TMC5, TMEM230, TNIK, VIT, VPS29, ZBTB20, ZNF200, ZNF641

Column: pone.0031229.s005.docx-0-Table_S5_Top_ten_up-_and_down-_regulated_genes_showing_alternative_splicing_in_thrombin_treated_HMVEC_Cells
Caption: ten up- and down- regulated genes showing alternative splicing in thrombin treated HMVEC cells (**Table S5**)  Top ten up- and down- regulated genes showing alternative splicing in thrombin treated HMVEC Cells. The top 10 up- and down-regulated genes that exhibit significant alternative splicing according to CuffDiff were presented.(DOCX)  Click here for additional data file
Genes (17): ACRV1, CD37, CLDN14, CSF3, FNDC5, GUCY1A1, IL34, NR4A1, PCDHA1, PCDHA10, PCDHA11, PCDHA12, PCDHA3, PCDHA6, RIF1, SLC7A2, ZNF83

Column: pone.0031229.s004.docx-0-Down_Regulated_Genes_2
Caption: We also examined differentially expressed genes in traditional thrombin signaling pathway (Figure 4 and **Table S4**)  Differentially expressed genes and isoforms in Thrombin Signaling Pathway* * Fold change was calculated by Fragments Per Kilobase of exon per Million fragments mapped (FPKM) in Thrombin treated group dividing FPKM in control group.(DOCX)  Click here for additional data file
Genes (69): AKT3, ARHGEF12, ARHGEF2, ARHGEF3, ARHGEF6, ARHGEF9, ATM, CAMK1, CAMK2D, CAMK4, CREB1, F2RL2, F2RL3, GATA3, GNA14, GNAI1, GNAI3, GNAQ, GNB2, GNB3, GNB4, GNG10, GNG11, GNG12, GNG2, ITPR1, ITPR2, KRAS, MYL12B, MYL9, NFKB1, NFKB2, NRAS, PIK3C2A, PIK3C3, PIK3CA, PIK3CB, PIK3CD, PIK3CG, PIK3R1, PIK3R3, PIK3R4, PLCB1, PLCB2, PLCB4, PLCL1, PPP1CB, PPP1R12A, PPP1R12B, PRKCE, PRKCI, PRKD3, PTK2, RELA, RHOB, RHOC, RHOF, RHOG, RHOJ, RHOQ, RHOT1, RHOU, RHOV, RND3, ROCK1, ROCK2, RPS6KB1, SOS1, TBP

Column: pone.0031229.s006.docx-0-Table_S6_Top_50_up-_and_down-regulated_genes_with_alternative_promoter_usage_in_thrombin_treated_HMVEC_cells; pone.0031229.s001.docx-0-Table_S1_Top_50_up-_and_down-regulated_genes_in_thrombin_treated_HMVEC_cells
Caption: up- and down- regulated genes with alternative promoter usage in thrombin treated HMVEC cells (**Table S6**)  Top 50 up- and down-regulated genes with alternative promoter usage in thrombin treated HMVEC cells. The 50 top up- and down- regulated genes after thrombin treatment with any significant alternative promoter usage were determined by CuffDiff.(DOCX)  Click here for additional data file
Genes (76): ABCA9, ACKR3, ACRV1, ADAMTS4, AMY2B, AS3MT, BDKRB2, C10orf62, C1QTNF1, C2CD4A, C2orf66, CA2, CCDC144A, CCDC146, CCDC152, CCDC39, CCL20, CD37, CD83, CENPE, CFAP44, CLDN14, CSF2, CX3CL1, CYGB, DNAH8, EGR1, EPPK1, GALNT3, GAS2, HSD17B3, HUS1B, ICOSLG, IGSF10, IL1B, IL34, IMPG1, JAG1, KCNF1, KCNJ13, KCNN2, LIF, LRGUK, LRRC39, MLANA, MRGPRX3, NCF4, NOD2, NOXA1, NR4A1, NR4A3, PCDHA1, PCDHA10, PCDHA11, PCDHA3, PLCB4, PRR16, RBM44, RND1, SELE, SEMA7A, SESN3, SHISAL1, SLC24A5, SLC25A27, SP6, TEX15, TLR2, TMCC2, TMEM158, TMT1B, TP63, TRAF1, VCAM1, VIP, ZNF117

Column: pone.0031229.s008.docx-0-Up-regulated_in_both_datasets_49
Caption: 49 genes were consistently up-regulated and 264 genes were consistently down-regulated in both datasets (**Table S8**)  RNA Seq Data from 6 h thrombin-treated HMVEC vs Microarray Data from 5 h TNFα-treated HMVEC*. * The data from this study is compared to the study by Viemann et al.(24) in which gene expression profile was assayed by Affymetrix Human Genome U133A Array. ** ND, not detected either in control group or TNF alpha treated group.(DOCX)  Click here for additional data file
Genes (550): AASS, ABCD3, ABCG1, ABTB2, ACADSB, ACKR3, ACSL3, ADAM10, ADAM28, ADAMTSL4, AGGF1, AGL, AHI1, AKAP9, ALCAM, ALG13, ALMS1, AMIGO2, ANKRD12, ANKRD26, ANKRD36, ANKRD36B, AP1AR, APAF1, APC, APPBP2, APPL1, ARHGAP28, ARHGEF40, ARID4B, ASF1A, ASH1L, ASPM, ATAD2, ATAD5, ATG2B, ATM, ATP6V1C1, ATP7A, ATRX, BAZ2B, BBOF1, BBS10, BBS7, BIRC2, BLTP1, BMPR2, BNC2, BORA, BPTF, BRCA2, BRCC3, BRIP1, BRWD1, BTBD8, C1GALT1, C2CD5, C3orf52, CAMSAP2, CAPRIN2, CARF, CASP8AP2, CAVIN2, CBR4, CCDC121, CCDC15, CCDC186, CCDC88A, CCDC91, CCL20, CCNJ, CCNL1, CCP110, CCPG1, CD83, CDC27, CDC42BPA, CDCP1, CEBPD, CENPC, CENPQ, CEP112, CEP162, CEP192, CEP290, CEP57, CEP63, CEP70, CEP83, CEP97, CERS6, CFAP44, CFH, CIRSR, CKAP2, CLCN3, CLK1, CLOCK, CPAP, CPED1, CROT, CSAD, CSF1, CSNK1G3, CSPP1, CTAGE1, CXADR, CXCL3, CXCL8, CYP1B1, DBF4, DBT, DCAF17, DCLRE1C, DCPH1, DDX17, DDX60, DENND10, DENND1B, DEPDC1, DGKD, DICER1, DLG1, DLGAP5, DMD, DNA2, DNAJB14, DNAJB4, DNAJC10, DNM3, DPYD, DSCC1, DST, DYNC2H1, E2F8, ECHDC1, ECT2, EDEM3, EEA1, EFHC1, EFNB1, EGR1, EHBP1, ELK4, ELOVL6, EOGT, EPRS1, EPS8, ERCC5, ERCC6L, ETAA1, ETV7, EXOC1, EXOC5, F3, FAM13A, FAM8A1, FASTKD1, FAT4, FBXO3, FBXW10B, FER, FGD6, FLRT2, FNIP1, FOXN2, FRY, FST, FXR1, GABRR2, GBP1, GIN1, GIPC2, GLMN, GNPTAB, GOLGA6L9, GPATCH2, GPD2, GPR176, GPSM2, GRAMD1C, GUCY1B1, GUF1, HAUS6, HBEGF, HCFC2, HELLS, HERC4, HIPK3, HLTF, HMGCS1, HMGN5, HMMR, IBTK, ICAM1, IDE, IFI44, IFT74, IFT81, IL1B, IL1RAPL1, IL6, IL6ST, INPP4B, INTS13, IQGAP2, IREB2, IRF1, ISG20, ITGA1, ITPR2, ITSN2, JAG1, JAK2, JMJD1C, JUNB, KCTD12, KIAA0586, KIF11, KIF15, KIF18A, KIF2A, KLHL24, KLHL4, KPNA3, KPNA5, KRIT1, KRR1, LARP7, LEPR, LGR4, LIF, LIMCH1, LIN7C, LITAF, LRP6, LRRC19, LUC7L3, MALT1, MAN1A2, MANEA, MAP2K6, MAP3K1, MAP3K2, MAP4K5, MAP7D3, MBD5, MBNL2, MCM10, MDFIC, MDM4, METTL4, MIA3, MINDY2, MIOS, MLH3, MLLT3, MME, MNS1, MPDZ, MPHOSPH8, MPHOSPH9, MRE11, MSH2, MT1G, MTUS1, MYCBP2, MYNN, MYO15B, MYO5C, MYO9A, N4BP2L2, NAA15, NAA16, NBN, NCAM2, NCAPG, NDC80, NEBL, NEK1, NEK2, NEMF, NFKB2, NFYB, NHLRC2, NKX3-1, NOCT, NUAK2, OBI1, ORC3, OSBPL9, OXR1, PALB2, PALMD, PAN2, PAPOLA, PARPBP, PAXBP1, PBK, PBRM1, PCM1, PCMTD2, PCNX4, PDCD4, PDE4D, PDGFB, PER3, PEX1, PGAP1, PHACTR2, PHC3, PHF20L1, PHF3, PHIP, PHTF2, PILRB, PLAUR, PLCL1, PLEKHA5, PLK4, PLSCR4, PMS1, PNISR, POLI, POLQ, POT1, PPFIBP2, PPIG, PPL, PPM1H, PPP1R9A, PPP4R2, PPP4R3B, PPWD1, PREPL, PRKACB, PRKCI, PRPF39, PRR16, PTER, PTPN11, PYROXD1, QSER1, RAB11FIP1, RAB11FIP2, RAB8B, RABEP1, RAD51AP1, RAD54B, RALGPS2, RANBP6, RAPGEF6, RASA2, RASSF2, RB1CC1, RBL1, RBM26, RC3H2, RELB, RFX7, RGS20, RGS4, RMI1, RND1, RPAP3, RPGRIP1L, RPS6KA5, RRP15, RSRC1, RUFY3, RUNX1T1, RYR3, SAMD9, SAXO6, SBNO1, SBSPON, SCAF11, SCAPER, SCRN3, SCYL2, SEC61A2, SEL1L, SELE, SEMA3C, SEMA3D, SEMA6A, SENP7, SERINC4, SETD2, SGK3, SH3YL1, SHLD2, SHTN1, SIKE1, SIRAL2, SLC25A30, SLC35A1, SLC35A3, SLC38A2, SLC7A2, SLF2, SMC3, SMC4, SMCHD1, SNX13, SNX2, SOD2, SOS1, SOS2, SPAST, SPDL1, SPRY4, SRBD1, SREK1IP1, SRSF11, SSX2IP, ST3GAL5, STAT5A, STK17B, SYNJ1, SYNJ2BP, SYNM, TAF1D, TAF9B, TASOR, TBC1D31, TBL1XR1, TFPI2, TGFBR3, THOC2, THUMPD2, TIA1, TLR3, TLR4, TLR6, TMEM106B, TMEM135, TMEM144, TMEM158, TMEM231, TMEM80, TMT1A, TNFAIP2, TNFAIP3, TNFRSF9, TNFSF10, TNIP1, TNPO1, TOP2A, TOX, TRAF1, TRAPPC13, TRIM23, TRIM33, TRIM45, TRIM52, TRIM66, TRMT13, TTBK2, TTC3, TTC33, TUBD1, TUG1, TUT4, TUT7, TWF1, TWSG1, UBA6, UBXN2B, UBXN4, UCHL5, UEVLD, UFL1, UNC5B, USP24, USP25, USP33, USP34, USP47, USP48, VAMP4, VCAM1, VCAN, VPS13A, VPS13B, WDHD1, WDR19, WRN, WSB1, XAF1, XPA, XRCC4, YOD1, YTHDC2, ZBTB1, ZBTB20, ZBTB38, ZBTB6, ZDHHC11, ZFP37, ZFX, ZFYVE16, ZKSCAN8, ZMAT3, ZMYM1, ZMYM2, ZMYM4, ZMYM5, ZMYM6, ZNF112, ZNF117, ZNF12, ZNF14, ZNF141, ZNF143, ZNF148, ZNF177, ZNF180, ZNF184, ZNF224, ZNF23, ZNF234, ZNF24, ZNF254, ZNF266, ZNF267, ZNF286A, ZNF331, ZNF33B, ZNF350, ZNF43, ZNF430, ZNF432, ZNF440, ZNF451, ZNF484, ZNF493, ZNF507, ZNF529, ZNF606, ZNF614, ZNF652, ZNF654, ZNF675, ZNF692, ZNF701, ZNF83, ZNF85, ZSCAN12, ZSCAN26
